Gene lists read by software from the paper's tables and supplementary files (Rummagene). Names were converted to human gene symbols, whatever the organism studied; row order is not kept.

Genes (246): ACTA1 ACTBL2 ACTC1 ACTN1 ACTN4 ACTR2 ACTR3 ALB ALYREF ANXA1 AP2A1 ARG1 ARPC2 ARPC3 ARPC4 ARPC5L ATAD3A ATAD3B ATP5F1A ATP5F1B ATP5F1C ATP5PO ATXN2L BCLAF1 C3 C4A CALM1 CAPRIN1 CAPZA1 CAPZA2 CAPZB CASP14 CAT CCNY CD59 CDC5L CDSN CEP131 CFL1 CGN CHMP4B CLTA CLTC COLGALT1 CORO1C CPA4 CPSF2 CSNK1D CSNK2A1 CSTA CTSD DBN1 DDX20 DDX23 DDX41 DDX5 DHX30 DHX9 DSC1 DSC3 DSG1 DSP EEF2 EFHD1 EFHD2 EFTUD2 EIF4A3 ELAVL1 EMD FABP5 FBL FGF2 FLG FLII FLNA FLNB FLOT1 FLOT2 FMR1 FSCN1 FUS FXR2 G3BP1 G3BP2 GEMIN2 GEMIN4 GGCT GJA1 GNA11 GNAI1 GNAI2 GNAI3 GNAO1 GNB1 GNB2 GOLGA3 GRN GSTP1 H2AC18 H2AC4 H2BC12 H3C15 H4C1 HADHB HBB HNRNPA0 HNRNPA1 HNRNPA2B1 HNRNPA3 HNRNPAB HNRNPC HNRNPF HNRNPH1 HNRNPH3 HNRNPK HNRNPM HP HRNR HSP90AB1 HSPA1A HSPA8 HSPB1 HSPD1 IGF2BP1 IGF2BP3 IGLL5 ILF2 JUP KCTD9 KHDRBS1 KIF1C KIF23 KLK7 KPNB1 LAMTOR1 LCN1 LIMA1 LRRC15 LTF LYN MATR3 MPRIP MYH10 MYH11 MYL6 MYL6B MYL9 MYO18A MYO19 MYO1B MYO1C MYO5A MYO6 NCCRP1 NEFH NEFL NEFM NONO NPM1 PABPC1 PATL1 PCM1 PCNT PEBP1 PGAM5 PIP PKP1 PLEC POF1B POTEF PPIH PPP1CA PPP1R12A PPP1R18 PPP1R9B PRDX1 PRDX2 PRPF3 PRPF31 PRPF6 PRPF8 PRRC2C PTBP1 PXDN RACGAP1 RAI14 RALY RBM42 RGS20 RPA1 RPA2 RTCB S100A7 S100A8 S100A9 SAFB SARS2 SART1 SBSN SERPINA12 SERPINB3 SERPINB7 SF3A1 SF3B1 SF3B2 SMN1 SMTN SNAP23 SNRNP200 SNRPA1 SNRPB2 SNRPC SNRPD1 SPECC1L SPTAN1 SPTBN1 SRRT SRSF1 SRSF3 SRSF7 SRSF9 STOM SYNCRIP TGM3 THRAP3 TJP1 TMOD3 TPM1 TPM2 TPM3 TPM4 TSLIG3A TUBA1B TUBA3C TUBB TUBB4B TUFM TWF1 UACA UPF1 USP10 USP39 VSIG8 WDR33 YBX1 YWHAZ
Column: EMBR-23-e54265-s002.docx-4-Gene
Caption: using RT‐qPCR assays. The clinical characteristics of these patients were summarized in Appendix Table **S1**  Appendix S1  Click here for additional data file

Genes (24): ACTB ANXA2 AZGP1 DBT DCD ENO1 GAPDH HNRNPU LRPPRC LYZ MYH14 MYH9 NUCLEOLIN PRPF4 RBMX SERPINB12 SFPQ SNRNP40 SNRNP70 SNRPA SNRPB TAF15 VIM XRCC6
Column: EMBR-23-e54265.nxml--Gene
Caption: Bulk dimethyl‐proteins were immunoprecipitated from cells of CL**1**  Identification of differentially symmetrically dimethylated proteinsVIMTAF15MYH14SNRPBACTBMYH9ENO1SERPINB12DBTRBMXSNRNP70XRCC6AZGP1SNRNP40DCDGAPDHNCLPRPF4HNRNPUSNRPAANXA2LYZLRPPRCSFPQ

Paper: PMC9346486
